Paper: PMC8448778
Source: Rummagene, which extracts columns of genes from supplementary tables. Genes are given as human symbols even where the study used another organism, and not in the table's order.

Column: 41398_2021_1605_MOESM1_ESM.docx-3-Gene
Caption: Two guide sgRNAs (Table **S1**)  Supplementary materials
Genes (13): WNT1, GBX2, SOX1, FGF8, PAX6, POU5F1, NANOG, OTX1, FOXG1, KIRREL2, GAPDH, OTX2, SOX2
